Source: Rummagene, which extracts columns of genes from supplementary tables. Genes are given as human symbols even where the study used another organism, and not in the table's order.

Genes (2282): AAK1, AASDH, AASDHPPT, AASS, AATF, ABCB10, ABCD3, ABCE1, ABHD12, ABHD15, ABHD17B, ABHD18, ABHD3, ABHD4, ABITRAM, ABL1, ABLIM1, ABRACL, ABRAXAS1, ABT1, ACAA1, ACAA2, ACACA, ACAD11, ACADSB, ACAT1, ACBD3, ACBD5, ACBD6, ACOT13, ACP1, ACSL1, ACSL3, ACTG1, ACTR2, ACTR3, ACVR2A, ACY1, ADAM17, ADAM22, ADAM9, ADAMTS6, ADAR, ADAT2, ADD1, ADD3, ADGRA3, ADGRF3, ADH5, ADIPOR2, ADK, ADPRM, ADSL, AEBP2, AFF1, AFF3, AFF4, AFG2A, AFG2B, AFG3L2, AGA, AGL, AGO3, AGPAT5, AGPS, AGTPBP1, AHCTF1, AHI1, AIMP1, AK2, AK3, AK4, AK5, AKAP13, AKAP7, AKAP9, AKR1A1, ALCAM, ALDH3A2, ALDH9A1, ALDOA, ALG2, ALG5, ALKBH5, AMD1, AMMECR1, AMOTL1, ANAPC10, ANAPC5, ANKHD1, ANKIB1, ANKRD12, ANKRD13C, ANKRD16, ANKRD17, ANKRD26, ANKRD28, ANKRD36, ANKRD40, ANKRD44, ANKRD46, ANKS1A, ANO6, ANP32B, ANP32E, ANXA2, ANXA2R, ANXA5, AP1AR, AP3B1, AP3M1, AP4B1, AP4E1, AP5M1, APAF1, APBA1, APBB1IP, APBB2, APEX1, APMAP, APP, APPBP2, APPL1, ARAP2, ARF4, ARF6, ARFGEF1, ARFIP1, ARHGAP10, ARHGAP11A, ARHGAP11B, ARHGAP15, ARHGAP17, ARHGAP18, ARHGAP21, ARHGAP25, ARHGAP26, ARHGAP5, ARHGDIA, ARHGEF12, ARHGEF6, ARID4A, ARID4B, ARID5B, ARIH1, ARIH2, ARK2N, ARL1, ARL14EP, ARL3, ARL5B, ARL6IP1, ARL6IP5, ARL6IP6, ARL8B, ARLN, ARMC8, ARPC2, ARPP19, ARPP21, ARSG, ARSK, ARV1, ASAH1, ASAP2, ASB13, ASB3, ASCC3, ASH1L, ASH2L, ASPH, ATAD2, ATAD2B, ATAD5, ATE1, ATF4, ATG16L2, ATG3, ATG4B, ATG4C, ATIC, ATL2, ATM, ATOSA, ATP10D, ATP11B, ATP1B3, ATP2A2, ATP2C1, ATP5F1A, ATP5F1E, ATP5IF1, ATP5MC2, ATP5PB, ATP5PF, ATP6V1A, ATP8A1, ATP9B, ATPSCKMT, ATRAID, ATRNL1, ATXN1, ATXN2, ATXN7, ATXN7L1, AUP1, AURKA, AUTS2, AVEN, AZIN1, B3GALNT2, B3GALT4, B4GALT1, B4GALT4, BABAM2, BACH1, BACH2, BAG1, BAG2, BAG4, BAHCC1, BANK1, BARD1, BAZ1B, BAZ2B, BBX, BCAP29, BCAT1, BCL2, BCL2L11, BCL2L13, BCL6, BCL7A, BEND4, BHLHE41, BICC1, BICD1, BIN2, BIRC2, BIRC6, BKGD, BLK, BLM, BLOC1S6, BMP2K, BMPR1A, BMPR2, BOLA2B, BORCS5, BPTF, BRAF, BRD2, BRIP1, BRIX1, BTAF1, BTBD1, BTBD7, BTD, BTG1, BTN3A2, BUB1, BZW1, C11orf71, C12orf60, C15orf40, C15orf61, C17orf58, C17orf67, C17orf75, C18orf32, C18orf54, C1orf21, C1orf50, C1orf53, C21orf91, C2CD5, C2orf69, C3orf38, C4orf33, C5orf22, C5orf24, C6orf120, C9orf40, C9orf85, CAAP1, CAB39, CACHD1, CACNB3, CALM2, CAMK1D, CAMKMT, CAMLG, CAMSAP2, CAND1, CANX, CAPN7, CAPZA1, CARF, CARHSP1, CARNMT1, CASD1, CASK, CASP3, CASP6, CASP8, CAT, CBFB, CBX5, CCDC127, CCDC134, CCDC138, CCDC18, CCDC186, CCDC34, CCDC47, CCDC50, CCDC51, CCDC6, CCDC7, CCDC77, CCDC83, CCDC88A, CCNA2, CCNB2, CCND3, CCNE2, CCNJ, CCNK, CCNL1, CCNT2, CCPG1, CCSAP, CCT5, CCT6A, CD109, CD2AP, CD44, CD46, CD47, CD96, CDC123, CDC25A, CDC27, CDC40, CDC42EP3, CDC42SE1, CDC42SE2, CDC50A, CDC73, CDCA4, CDK13, CDK2AP1, CDKN1B, CDKN2A, CDKN2AIP, CDKN2C, CDKN3, CDPF1, CDYL, CEBPA, CEBPZ, CENPF, CENPL, CENPN, CENPP, CENPU, CEP170, CEP192, CEP250, CEP350, CEP44, CEP55, CEP76, CEP78, CEP83, CEP85L, CEP95, CEPT1, CERS6, CERT1, CETN3, CFL2, CFLAR, CGAS, CGGBP1, CHAC2, CHD1L, CHD9, CHEK1, CHMP5, CHORDC1, CHP1, CHPT1, CHRAC1, CHST11, CHST15, CHSY1, CIB1, CIP2A, CIRSR, CISD1, CISD2, CITED2, CKS2, CLASP1, CLASP2, CLEC14A, CLIC4, CLIP1, CLK1, CLOCK, CLPX, CLTC, CMC1, CMC2, CMPK1, CNBP, CNKSR3, CNOT2, CNOT6L, CNOT7, CNOT8, CNOT9, CNTLN, COA5, COA6, COG4, COG8, COMMD1, COMMD10, COMMD3, COPA, COPB1, COPS2, COQ5, COQ8A, CORO1C, COX18, COX20, CPEB3, CPED1, CPLANE1, CPNE8, CPSF2, CPSF3, CPSF6, CPSF7, CPXM1, CRB1, CRCP, CREB1, CRIPT, CRISPLD1, CRKL, CRLF3, CRTAP, CRTC3, CRYBG3, CSAD, CSGALNACT2, CSKMT, CSNK1A1, CSPP1, CSTF1, CTBS, CTCF, CTDSPL2, CTH, CTNNB1, CTR9, CTSC, CUL1, CUL3, CXCR4, CYFIP1, CYP2R1, CYP4V2, CYP51A1, CYTH1, DAB2, DAD1, DAP3, DARS2, DBF4, DBF4B, DCAF10, DCAF13, DCAF16, DCAF17, DCAF6, DCAF7, DCDC1, DCLK2, DCLRE1B, DCLRE1C, DCP1A, DCTN5, DDHD1, DDHD2, DDIT4, DDX1, DDX19B, DDX20, DDX21, DDX31, DDX41, DDX42, DDX46, DDX5, DECR1, DEGS1, DEK, DENND1B, DENND4A, DENND4C, DEPDC1, DEPDC1B, DERA, DERL1, DESI1, DESI2, DGKD, DGKE, DGKZ, DHFR2, DHRS7, DHX29, DHX9, DICER1, DIPK1A, DIPK2A, DIS3L, DLAT, DLST, DMTF1, DMXL1, DMXL2, DNAAF10, DNAAF2, DNAJA2, DNAJB14, DNAJB4, DNAJB6, DNAJB9, DNAJC13, DNAJC2, DNAJC24, DNAJC27, DNAJC7, DNAJC9, DOCK11, DOCK4, DOCK7, DOCK8, DOLK, DONSON, DOP1A, DPH5, DPT, DPY19L3, DPY19L4, DPYSL2, DPYSL3, DR1, DRAM2, DRC8, DRG1, DROSHA, DSCC1, DSE, DST, DTD2, DTNA, DTWD1, DUSP1, DUSP10, DUSP14, DUSP22, DUSP6, DUT, DYNC1LI1, DYNC2H1, DYNLT2, DYNLT2B, DYRK1A, DZIP3, E2F5, E2F7, E2F8, EAF2, ECHDC1, ECI2, EEA1, EEF1A1, EEF1B2, EFCAB5, EFCAB7, EFR3A, EGR1, EID1, EIF2AK2, EIF2S1, EIF3A, EIF3J, EIF3M, EIF4A2, EIF4E, EIF4ENIF1, EIF4G2, EIF4H, EIF5, ELF2, ELL3, ELOVL5, ELP1, ELP2, ELP4, EMB, EMC1, ENOPH1, ENPP4, EOGT, EP300, EPB41, EPC1, EPM2AIP1, EPRS1, EPS8, ERAP1, ERBIN, ERC1, ERCC6L2, ERCC8, ERI2, ERLEC1, ERLIN1, ERMARD, ERO1A, ERP29, ERP44, ESCO1, ESF1, ESR2, ESYT2, ETNK1, ETS1, ETS2, ETV6, EVL, EXO1, EXO5, EXOC5, EXOC8, EXOSC6, EXOSC8, EZH2, EZR, FABP5, FADS2, FAF1, FAIM, FAM111A, FAM114A2, FAM120A, FAM120AOS, FAM133B, FAM162A, FAM177A1, FAM216A, FAM227B, FAM228B, FAM241A, FAM53B, FAM78A, FANCL, FANCM, FAR2, FASTKD3, FBH1, FBXL14, FBXL17, FBXL5, FBXO11, FBXO22, FBXO30, FBXO34, FBXO4, FBXO42, FBXO45, FBXO5, FBXO7, FBXO8, FBXW11, FBXW2, FBXW4, FBXW7, FCHSD2, FDFT1, FDX1, FEM1B, FERRY3, FES, FGD6, FGFBP3, FGFR1OP2, FHL1, FILIP1L, FIP1L1, FKBP15, FKBP3, FKBP7, FLI1, FLVCR1, FMNL2, FNBP1, FNBP1L, FNBP4, FNDC3A, FNIP1, FNIP2, FNTA, FNTB, FOSL2, FOXJ3, FOXN2, FOXO3, FOXP1, FOXP2, FRMD4B, FRS2, FRY, FSD1L, FUBP1, FUT8, FYTTD1, FZD1, FZD3, G2E3, G3BP1, G3BP2, GAB1, GAB2, GABPA, GABPB1, GABPB2, GALK2, GALNT2, GALNT7, GAN, GANC, GAR1, GART, GAS1, GAS7, GATAD2B, GATC, GCLM, GCNT1, GDI2, GEN1, GFPT1, GGNBP2, GGPS1, GIGYF2, GIN1, GINS1, GJC1, GLB1, GLG1, GLMN, GLRX2, GLRX5, GLS, GLT8D1, GLUD1, GMCL1, GMNN, GMPS, GNA13, GNAI1, GNAI3, GNAS, GNB4, GNG5, GNL3, GOLGA4, GOLGA8A, GOLIM4, GOLM1, GOLM2, GOLPH3, GON7, GPATCH11, GPATCH8, GPBP1, GPBP1L1, GPCPD1, GPHN, GPN3, GPR137C, GPR150, GPR176, GPR63, GPT2, GPX1, GRAPL, GRB2, GREM1, GRK4, GRSF1, GSPT1, GSR, GSTCD, GSTO1, GTF2B, GTF3C4, GTF3C6, GUCY1A1, H2AZ1, H2BC12, H2BC5, H3-3A, H3C4, HACD2, HACD3, HACL1, HADH, HADHA, HADHB, HAPSTR1, HARS1, HARS2, HASPIN, HAUS1, HBEGF, HDAC1, HDAC2, HDAC9, HDGF, HDGFL3, HDHD2, HDIP1, HDLBP, HEATR5B, HEBP1, HECTD1, HELB, HELLS, HELQ, HENMT1, HHEX, HIBCH, HIF1A, HIGD1A, HILPDA, HINT1, HIPK2, HLX, HMBOX1, HMCES, HMGB2, HMGCR, HMGN3, HMGXB3, HMMR, HMX3, HNRNPA1, HNRNPA3, HNRNPD, HNRNPDL, HNRNPF, HNRNPH1, HNRNPH3, HNRNPK, HNRNPR, HNRNPU, HNRNPUL2, HOMER1, HOOK3, HOPX, HOXA10, HOXA7, HOXA9, HP1BP3, HPS4, HS2ST1, HSD17B11, HSDL2, HSP90AA1, HSP90B1, HSPA1B, HSPA4, HSPA4L, HSPA8, HSPD1, HSPE1, HYLS1, IARS1, IBTK, ICE2, ID2, ID3, IDI1, IER5, IFIH1, IFNAR1, IFT122, IFT56, IFT74, IFT80, IGF2BP3, IGFBP7, IK, IKBIP, IKZF2, IKZF5, IL15RA, IL6ST, ILK, IMMP1L, INKA2, INO80D, INPP5D, INSR, INTS12, INTS13, INTS9, INVS, IP6K1, IPMK, IQCB1, IRAK1BP1, IRAK3, IRF1, IRF2, IRF2BP2, IRF8, IRS1, IRX5, IST1, ITFG1, ITGA2, ITGAL, ITGAV, ITGB1, ITGB1BP1, ITGB3BP, ITGB5, ITGB8, ITPKB, ITPR1, ITPR2, ITPRIPL1, ITSN2, JADE1, JAK2, JARID2, JKAMP, JMJD6, JMY, KANSL1, KANSL1L, KARS1, KAT2B, KAT6A, KATNAL1, KBTBD3, KCMF1, KCNQ5, KCTD20, KCTD3, KDM1A, KDM2A, KDM5A, KDM6A, KDSR, KHDC1, KHDRBS2, KIAA0586, KIAA0825, KIAA1328, KIAA1586, KIAA1958, KIF11, KIF13A, KIF18A, KIF20B, KIF21A, KIF22, KIF2A, KIF5B, KIF9, KLF3, KLF6, KLF7, KLHDC2, KLHL11, KLHL14, KLHL20, KLHL28, KLHL42, KLHL6, KLHL8, KLHL9, KLLN, KLRC4, KLRF2, KMT2C, KMT2E, KNTC1, KPNA4, KPNA5, KRAS, KRIT1, KTI12, KTN1, L3HYPDH, L3MBTL3, LAMP5, LAMTOR5, LARP1B, LATS1, LBR, LCA5, LCK, LCOR, LCP1, LDHA, LDHB, LDLRAD4, LEMD3, LEO1, LEPROTL1, LIAS, LIG3, LIMD1, LIMD2, LIMS1, LIN54, LIN7C, LIPT1, LMBRD2, LMNB1, LMO2, LNP1, LNPEP, LNPK, LNX2, LOC728743, LONP2, LPAR5, LPIN1, LRBA, LRCH1, LRCH3, LRIG1, LRP6, LRR1, LRRC1, LRRC40, LRRC41, LRRC58, LRRC8B, LRRC8C, LRRC8D, LRRCC1, LRRK1, LSM1, LSM14A, LSM7, LTAP1, LUC7L2, LYN, LYRM2, LYSMD3, MACIR, MACROH2A1, MAD2L1, MAGI3, MAGOHB, MAML1, MAML3, MAN1A2, MANBA, MANEA, MAP1LC3B2, MAP2K1, MAP2K5, MAP3K20, MAP3K4, MAP3K5, MAP3K7CL, MAP3K8, MAP4, MAP4K3, MAP4K4, MAP4K5, MAPK1, MAPK6, MAPKAPK5, MAPKBP1, MAPRE2, MARCKS, MARK1, MARS2, MASTL, MAT2A, MAT2B, MATR3, MAX, MBD4, MBD5, MBLAC2, MBNL3, MBOAT1, MBP, MCEE, MCFD2, MCL1, MCM4, MCMBP, MCOLN2, MCU, MCUB, MDGA2, MDM2, MDN1, MED12L, MED13, MED13L, MED17, MEIS2, MELK, MEMO1, METAP1, METAP1D, METAP2, METTL15, METTL21A, METTL23, METTL2A, METTL3, METTL8, MFAP3, MFSD11, MFSD8, MGAT2, MGAT4A, MGME1, MGST2, MIA2, MICAL1, MIDEAS, MIER1, MIER3, MIMS1, MINDY1, MINDY2, MIPOL1, MIS18A, MKLN1, MLH1, MLLT10, MLLT11, MMAA, MMADHC, MMP14, MMP16, MMS22L, MND1, MOB1B, MOB3B, MOB4, MON2, MORC3, MPC1, MPC2, MPHOSPH10, MPHOSPH9, MPPED2, MPZL1, MRC2, MRFAP1L1, MRNIP, MRPL13, MRPL17, MRPL18, MRPL44, MRPL50, MRPL57, MRPS16, MRPS18C, MRPS27, MRPS35, MRTO4, MSL2, MSRA, MTAP, MTBP, MTDH, MTERF3, MTERF4, MTF2, MTHFD1, MTHFD2L, MTIF2, MTMR10, MTMR2, MTO1, MTREX, MTRF1L, MTRFR, MTRR, MYB, MYC, MYCBP2, MYD88, MYL12A, MYL12B, MYLIP, MYO1B, MYO1E, N4BP2, N4BP2L1, NAA15, NAA30, NAA38, NAA50, NACA, NADK2, NAGK, NAMPT, NAP1L1, NAP1L4, NARS2, NBAS, NBPF12, NCAPG, NCBP1, NCBP2, NCBP2AS2, NCK1, NCK2, NCOA2, NCOA3, NCOA7, NCOR1, NCSTN, NDE1, NDRG1, NDUFA2, NDUFAF1, NDUFAF2, NDUFAF5, NDUFAF7, NDUFB1, NDUFB2, NDUFC1, NDUFC2, NDUFS1, NDUFS5, NDUFV2, NDUFV3, NECAP1, NECTIN3, NEDD1, NEK7, NEK9, NEMF, NEMP2, NFAT5, NFE2L1, NFE2L2, NFIL3, NFKB1, NFKBIZ, NFS1, NFU1, NFYA, NGLY1, NGRN, NHLRC2, NHLRC3, NIN, NIP7, NIPAL2, NIPBL, NIPSNAP3A, NIPSNAP3B, NKTR, NLN, NLRP3, NME1, NNT, NOA1, NOCT, NOG, NOL7, NOL8, NOP14, NOP2, NOTCH2, NPAT, NREP, NRROS, NSD2, NSD3, NSL1, NSMAF, NSMCE3, NSRP1, NSUN2, NSUN3, NT5C2, NT5E, NUCLEOLIN, NUDCD2, NUDT3, NUDT4B, NUDT5, NUDT6, NUDT9, NUFIP2, NUP160, NUP188, NUP214, NUP85, NUP88, NVL, OARD1, OCIAD1, ODR4, OGT, OIP5, OLA1, ORC2, ORC3, ORC4, ORC6, ORMDL1, OSBPL8, OSGEP, OSGIN2, OTUD1, OTUD4, OTUD6B, OTULIN, OXCT1, OXSM, P2RY1, P3H1, PAFAH1B1, PAICS, PAIP1, PAK2, PALB2, PALM2AKAP2, PANX1, PAPOLA, PAPSS1, PARK7, PARL, PARP14, PARP15, PARP16, PARP8, PATZ1, PAWR, PAX6, PAXBP1, PBK, PBLD, PBRM1, PBX3, PCBP1, PCDH18, PCDHGC3, PCMT1, PCMTD1, PCNA, PCNX4, PCYT1A, PDCD2, PDCD6IP, PDE12, PDE3B, PDE7A, PDF, PDHX, PDIA3, PDLIM5, PDS5A, PDZD8, PEBP1, PELI2, PEX13, PEX2, PEX3, PFKM, PFN4, PGAP1, PGGT1B, PGM1, PGM2, PGRMC2, PHACTR4, PHC2, PHF10, PHF19, PHF6, PHIP, PHKB, PHTF1, PHTF2, PIAS2, PIERCE2, PIGB, PIGF, PIGK, PIGL, PIGN, PIGP, PIGY, PIK3AP1, PIK3CA, PIK3CG, PIK3R1, PIKFYVE, PILRB, PITHD1, PITPNC1, PJA2, PKD2, PKM, PKN2, PLCL2, PLD1, PLEKHA3, PLEKHO1, PLK4, PLPP1, PLPP5, PLXDC2, PLXNC1, PM20D2, PMS1, PNO1, POFUT3, POFUT4, POGLUT3, POLDIP3, POLE2, POLG2, POLH, POLK, POLR1D, POLR1F, POLR2B, POLR3C, POLR3G, POLR3K, POMP, PON2, POU2F1, PPA2, PPAT, PPCS, PPFIBP1, PPID, PPIH, PPIP5K2, PPM1D, PPM1K, PPM1L, PPP1CB, PPP1CC, PPP1R12A, PPP1R18, PPP2R5A, PPP3CA, PPP3CC, PPP3R1, PPP4R3A, PRC1, PRDM2, PRDX1, PRDX6, PREPL, PRICKLE2, PRIMPOL, PRKAA1, PRKACB, PRKAR1A, PRKCE, PRKDC, PRKG1, PRMT9, PROM1, PROSER1, PRP4K, PRPF3, PRPF38B, PRPF39, PRPF40A, PRSS12, PRUNE1, PSAT1, PSD3, PSIP1, PSMA1, PSMA5, PSMA6, PSMD14, PSMD6, PSME4, PSMG1, PSMG2, PSPH, PTBP2, PTBP3, PTCD2, PTCH1, PTDSS1, PTGER4, PTGR3, PTMA, PTPMT1, PTPN12, PTPN13, PTPN9, PTPRG, PTPRK, PTTG1, PUM1, PURA, PUS10, PXK, PXT1, PYM1, QDPR, QKI, QNG1, QTMAN, R3HDM1, RAB10, RAB2A, RAB30, RAB33B, RAB9A, RABGAP1L, RABGEF1, RACK1, RAD1, RAD17, RAD23B, RAD50, RAD51, RAD51AP1, RAD52, RAD54B, RAD9B, RADX, RALBP1, RALGAPA1, RANBP2, RANBP9, RAP1B, RAP1GDS1, RAP2B, RAPGEF6, RARS2, RASGRP3, RASSF1, RASSF3, RASSF5, RAVER2, RB1CC1, RBBP4, RBBP6, RBBP8, RBKS, RBM14-RBM4, RBM15, RBM25, RBM26, RBM33, RBM34, RBM43, RBM5, RBM7, RBPJ, RC3H2, RCC1, RCHY1, RCL1, RCSD1, RDX, REL, RELCH, RELT, RERE, RESF1, REST, REV3L, RFC4, RFTN1, RFX3, RFX7, RFX8, RGPD2, RGS1, RGS2, RHOBTB1, RHOBTB3, RIC1, RICTOR, RIF1, RIMOC1, RIOK2, RIPK2, RIPOR2, RMI1, RMND5A, RNASEH2B, RNASET2, RNF103, RNF103-CHMP3, RNF11, RNF111, RNF115, RNF125, RNF135, RNF138, RNF139, RNF145, RNF146, RNF149, RNF170, RNF19A, RNF34, RNF38, RNF7, RNMT, RO60, ROCK1, ROMO1, RPAIN, RPAP2, RPF2, RPL13, RPL36AL, RPL37, RPL4, RPL7L1, RPL9, RPLP1, RPRD1A, RPRD2, RPS12, RPS20, RPS27A, RPS27L, RPS6KB1, RPS8, RRAGA, RRAS2, RREB1, RRM1, RRM2, RRM2B, RRP8, RSBN1, RSBN1L, RSL24D1, RSRC2, RTF1, RTN4, RTTN, RUBCN, RUFY1, RUFY3, RUNX2, RWDD1, RWDD4, RYBP, SAMD4A, SANBR, SAP30, SAR1B, SATB1, SAV1, SC5D, SCAF11, SCAF4, SCAMP1, SCAND1, SCAND3, SCCPDH, SCFD1, SCIMP, SCLT1, SCML4, SCO1, SCRN3, SCYL2, SDCBP, SDCCAG8, SDHA, SDHAF2, SEC11A, SEC22C, SEC23A, SEC23IP, SEC24A, SEC24B, SEC31A, SEC61B, SEC62, SELENOI, SELENOT, SENP1, SENP5, SEPSECS, SERBP1, SERF2, SERINC5, SESN1, SESTD1, SET, SETD1B, SETD2, SETD3, SETD5, SETD7, SETD9, SF3B1, SF3B3, SFT2D1, SFXN2, SGK1, SGK3, SGMS1, SGO1, SGTB, SH3GLB1, SH3YL1, SHLD2, SHPRH, SIAH1, SIAH2, SIK2, SIKE1, SINHCAF, SIRT1, SKA3, SKIC3, SKIDA1, SKP2, SLA, SLAIN1, SLAIN2, SLBP, SLC11A2, SLC12A2, SLC16A1, SLC17A5, SLC19A2, SLC1A4, SLC20A1, SLC20A2, SLC25A21, SLC25A24, SLC25A32, SLC25A36, SLC25A40, SLC27A2, SLC27A3, SLC2A13, SLC30A6, SLC31A1, SLC33A1, SLC35A3, SLC35D1, SLC35E2B, SLC35F2, SLC35F5, SLC38A1, SLC38A2, SLC39A6, SLC39A8, SLC3A2, SLC4A7, SLC5A6, SLC71A1, SLC7A11, SLC7A6, SLC9B2, SLF1, SLFN11, SLK, SLTM, SLX1A, SMAD1, SMAD2, SMAD4, SMAP1, SMAP2, SMARCA2, SMARCA5, SMARCC1, SMARCE1, SMC5, SMC6, SMCHD1, SMCO4, SMIM13, SMIM14, SMIM15, SMIM19, SMIM26, SND1, SNRNP25, SNRNP27, SNRPF, SNTB1, SNW1, SNX13, SNX14, SNX25, SNX30, SNX5, SOCS4, SOCS6, SOD2, SON, SOS1, SOWAHD, SP100, SPAG5, SPART, SPAST, SPATS2, SPATS2L, SPCS1, SPCS3, SPG11, SPG21, SPIN4, SPN, SPPL2B, SPRED1, SPRTN, SPRY2, SPTBN1, SPTLC2, SQLE, SRD5A1, SREBF2, SREK1, SREK1IP1, SRGN, SRI, SRP14, SRP54, SRP72, SRSF1, SRSF11, SRSF3, SRSF8, SS18, SSBP2, SSH2, ST13, ST3GAL1, ST6GAL1, ST7L, STAG1, STAG2, STAM, STAM2, STAMBPL1, STARD4, STAU2, STIM2, STK10, STK26, STK35, STK38, STK39, STN1, STRAP, STRN, STT3B, STX10, STXBP5, SUCO, SULT1A1, SUPT16H, SUZ12, SYK, SYNCRIP, SYPL1, SYT1, TAB2, TADA1, TADA2A, TAF11, TAF12, TAF15, TAF1D, TAF5L, TAF9, TAMM41, TANK, TARS1, TASOR2, TATDN3, TBC1D1, TBC1D14, TBC1D15, TBC1D20, TBC1D30, TBC1D4, TBC1D5, TBC1D7, TBC1D8, TBC1D9, TBCA, TBCC, TBCK, TBK1, TBXAS1, TCAF1, TCEA1, TCF12, TCHP, TCP1, TDP2, TEC, TEFM, TENM4, TENT5A, TEP1, TERF2IP, TET2, TEX10, TFAM, TFAP2A, TFB2M, TFRC, TGIF1, TGS1, THAP2, THAP4, THAP5, THAP6, THAP9, THOC1, THOC7, THRAP3, THUMPD2, TICRR, TIFA, TIGD4, TIGD6, TIMM9, TIMMDC1, TIPARP, TJP2, TLE4, TLK1, TM2D3, TM9SF3, TMA16, TMA7, TMCO1, TMED5, TMEM116, TMEM117, TMEM123, TMEM131, TMEM131L, TMEM165, TMEM230, TMEM237, TMEM248, TMEM267, TMEM35B, TMEM41A, TMEM41B, TMEM50B, TMEM60, TMEM62, TMEM64, TMEM65, TMEM68, TMEM69, TMEM70, TMEM87A, TMF1, TMPPE, TMSB4X, TMX4, TNFAIP8, TNKS2, TNPO1, TOB1, TOB2, TOGARAM1, TOMM20, TOMM5, TOMM70, TOP2B, TOP6BL, TOR1AIP1, TOX, TP53BP2, TP53I13, TPBG, TPGS2, TPK1, TPR, TPST1, TRAF3IP2, TRAM1, TRAPPC11, TRAPPC6B, TRAPPC8, TRIAP1, TRIB2, TRIM24, TRIM25, TRIM27, TRIM33, TRIM37, TRIM59, TRIM9, TRIP4, TRMT61B, TRNAU1AP, TRPM7, TSC22D1, TSEN15, TSHZ1, TSLIG1, TSLIG3A, TSPAN14, TSPYL1, TSTD2, TTC13, TTC17, TTC21B, TTC3, TTC39C, TTC7A, TTC9C, TTF2, TTL, TTPA, TUBA1B, TUBA8, TUBB6, TUBD1, TUT4, TWF1, TWIST1, TWSG1, TXN, TXNDC16, TYMS, TYW1B, TYW5, UBA2, UBA5, UBAP2, UBAP2L, UBE2D2, UBE2D3, UBE2E3, UBE2J1, UBE2K, UBE2N, UBE2Q2, UBE3D, UBL3, UBL7, UBN2, UBP1, UBQLN2, UBR4, UBR5, UBR7, UBTF, UBXN2A, UBXN7, UCHL5, UCK2, UFL1, UGCG, UGDH, UHRF2, UIMC1, UNC50, UNC79, UQCC3, UQCC6, UQCRH, URB2, USO1, USP1, USP12, USP13, USP15, USP16, USP24, USP25, USP3, USP34, USP37, USP38, USP4, USP43, USP45, USP47, USP53, USP7, USPL1, UTP3, VAT1L, VAV3, VCAN, VCL, VCPIP1, VDAC1, VDAC2, VEZT, VGLL4, VIRMA, VLDLR, VPS13B, VPS13C, VPS26A, VPS29, VPS35, VPS37A, VPS45, VPS4B, VPS54, VRK2, VSIG10, VWA8, WAC, WAPL, WASF1, WASHC2C, WASHC4, WASL, WBP11, WBP4, WDFY3, WDFY4, WDHD1, WDR12, WDR20, WDR26, WDR27, WDR33, WDR4, WDR44, WDR53, WDR74, WDR75, WDR76, WDR77, WDR82, WEE1, WNK1, WRNIP1, WTAP, XBP1, XPNPEP3, XPO1, XPO5, XPO6, XRCC6, XRN1, YAE1, YAF2, YBX3, YME1L1, YTHDF3, YWHAE, YWHAZ, YY1AP1, ZBED11, ZBED5, ZBTB1, ZBTB10, ZBTB2, ZBTB25, ZBTB35, ZC2HC1A, ZC3H12D, ZC3H15, ZC3H6, ZC3HAV1L, ZC4H2, ZCCHC2, ZCCHC3, ZCCHC8, ZCCHC9, ZDBF2, ZDHHC2, ZDHHC21, ZDHHC5, ZEB2, ZFAND5, ZFC3H1, ZFHX3, ZFP30, ZFP36L1, ZFP36L2, ZFPM2, ZFR, ZFX, ZFYVE16, ZFYVE9, ZHX2, ZKSCAN8, ZMAT3, ZMPSTE24, ZMYND11, ZNF10, ZNF107, ZNF143, ZNF189, ZNF197, ZNF217, ZNF22, ZNF277, ZNF280D, ZNF292, ZNF326, ZNF33B, ZNF367, ZNF398, ZNF410, ZNF425, ZNF431, ZNF462, ZNF496, ZNF518A, ZNF529, ZNF546, ZNF566, ZNF573, ZNF592, ZNF638, ZNF639, ZNF644, ZNF655, ZNF706, ZNF708, ZNF714, ZNF740, ZNF747, ZNF800, ZNF804A, ZNF891, ZNF91, ZNF92, ZNFX1, ZNRF1, ZRSR2, ZSCAN16, ZSCAN2, ZSCAN26, ZSCAN9, ZSWIM6, ZSWIM7, ZWILCH, ZZZ3
Column: mmc2.xls-SEM_-_MLL-AF4-Non-spreading_targets_gene_names_2497_unique
Caption: (Figure 1C), we identified 4,427 peaks and a gene set of 2,597 unique genes (**Table S1**)  Table S1. MLL-FP Gene Target Lists, Related to Figures 1 and 4

Genes (1497): AAGAB, AAMDC, AARS1, AARSD1, ABCA5, ABHD13, ABHD16A, ABI2, ABTB2, ACAD10, ACAT2, ACBD7, ACCS, ACLY, ACOX1, ACSF2, ACSL4, ACSL5, ACSS1, ACTA2, ACTR10, ACVR1, ACVR1C, ADA, ADAM28, ADAR, ADCY6, ADD2, ADI1, ADNP, ADRB2, AFTPH, AGBL2, AGGF1, AGO4, AKAP1, AKAP10, AKAP3, AKR1B1, ALAS1, ALDH3B1, ALDH5A1, ALG13, ALG8, ALG9, ALKBH4, ALLC, ALMS1, AMACR, AMBRA1, AMIGO2, AMN1, ANAPC1, ANAPC16, ANGPTL2, ANKMY2, ANKRA2, ANKRD31, ANKRD33B, ANKRD42, ANKRD49, ANKRD54, ANKZF1, ANO5, ANPEP, ANXA11, ANXA4, AP1S2, AP1S3, AP3S2, AP4S1, APH1B, APLF, APLP2, APOL1, APOL2, APOL6, APTX, AQP11, AQR, ARHGAP12, ARHGAP20, ARHGAP31, ARHGEF11, ARHGEF2, ARHGEF3, ARHGEF39, ARHGEF7, ARID1A, ARMC2, ARPC1A, ARPC5L, ASAH2B, ASB7, ASNS, ASTE1, ASXL1, ATAD1, ATF1, ATF6, ATG10, ATG2B, ATL3, ATP10A, ATP23, ATP5MG, ATP5MK, ATP6V0A2, ATP6V1H, ATP7A, ATR, ATRIP, ATRN, ATXN7L1, AUNIP, AZI2, B2M, B3GALNT1, BACC1, BAG5, BANF1, BASP1, BATF3, BCAR3, BCCIP, BCKDHB, BCL2L1, BCL2L13, BCL9L, BDH1, BEND3, BEND5, BEND6, BLOC1S2, BLTP3A, BMP4, BNC2, BNIP2, BOD1L1, BOLA3, BRAP, BRCC3, BRD2, BRF2, BRK1, BSG, BTBD10, BTBD6, BTF3, BTN3A3, BUD13, BZW2, C10orf88, C18orf21, C21orf58, C2CD2, C4orf33, C4orf46, C9orf72, CA2, CACNA2D1, CACNB1, CACNB3, CAD, CADM2, CAGE1, CALHM2, CALM1, CAMK4, CAP1, CAPRIN2, CAPZA2, CAPZB, CARD8, CARMIL1, CASC3, CASP1, CASP7, CASP8AP2, CAST, CAV1, CBX1, CC2D2B, CCDC102B, CCDC112, CCDC169-SOHLH2, CCDC171, CCDC25, CCDC38, CCDC66, CCDC69, CCDC82, CCN2, CCNA1, CCNF, CCNG1, CCNG2, CCNI, CCNL2, CCNY, CCP110, CCSER1, CCT2, CCT4, CCT7, CD244, CD274, CD55, CD58, CD72, CD93, CDC14A, CDC37L1, CDC42BPA, CDC7, CDCA2, CDH2, CDK5RAP1, CDNF, CDR2, CDV3, CDYL2, CEBPG, CELF2, CENPK, CENPO, CEP19, CEP290, CEP295, CEP43, CEP57, CEP57L1, CEP68, CERS2, CFAP36, CFAP97, CGN, CHCHD1, CHCHD4, CHD8, CHERP, CHMP1B, CHMP2B, CHN1, CHST2, CHSY3, CHTF8, CIAPIN1, CIDEB, CILK1, CKLF, CLCC1, CLCN3, CLNS1A, CLTB, CMPK2, CMSS1, CMTM7, CMTR1, CNEP1R1, CNKSR2, CNNM2, CNOT6, CNTNAP2, COA1, COA4, COA8, COCH, COG1, COIL, COMMD2, COPB2, COPG1, COPS6, COPS7B, COPS8, COQ3, COQ9, CORO2B, COX11, COX15, COX16, COX4I1, COX7A2, COX7A2L, CPOX, CRACR2A, CREBL2, CRLS1, CROT, CRYZL1, CSRP2, CSTF3, CTDSP1, CWC22, CXXC4, CYB5D2, CYBC1, CYFIP2, CYREN, CYRIB, DAAM1, DACT1, DALRD3, DAP, DARS1, DCAF5, DCBLD2, DCHS2, DCPH1, DCPS, DCTD, DCTN4, DCUN1D1, DCUN1D4, DCUN1D5, DDB1, DDX19A, DDX24, DDX50, DDX55, DDX60, DDX60L, DEF6, DENND2D, DGLUCY, DHRS3, DHX58, DIDO1, DIP2A, DIS3L2, DISP1, DLD, DMAC2L, DMAP1, DNAJA1, DNAJC19, DNAJC25, DNAJC3, DNM3, DOCK5, DPH6, DPP8, DPY30, DPYSL3, DRAM1, DRG2, DST, DTNB, DTX3L, DTX4, DTYMK, DUS4L, DVL2, DVL3, DYNC1I1, DYNC2I2, DYNLL1, E2F2, E2F3, E2F5, ECI1, EDARADD, EDRF1, EEF1AKMT2, EEF1AKMT3, EEF2K, EEFSEC, EFTUD2, EHBP1, EIF1, EIF1AD, EIF2AK4, EIF2B4, EIF4A3, EIF4E2, ELMO1, ELOC, ELOVL1, EMC7, EMC8, EML5, ENAH, ENDOD1, ENO1, ENO2, ENY2, EPB41L5, EPC2, EPHA3, EPHX1, EPM2A, ERAL1, ERAP2, ERCC3, ERMP1, ERO1B, ESCO2, ETF1, ETFDH, ETHE1, ETV7, EVA1B, EXOC2, EXOSC7, EXTL2, F11R, FAABTP, FADS1, FAM13C, FAM151B, FAM161A, FAM161B, FAM174A, FAM229B, FAM3C, FAM47E, FAM53A, FAM76B, FAN1, FANCA, FANCC, FANCF, FANCI, FASTKD5, FBN2, FBXL20, FBXL3, FBXO36, FBXO43, FBXO48, FGF5, FKTN, FLOT2, FNDC3B, FOXJ2, FOXK2, FOXM1, FOXN3, FRA10AC1, FRG1, FSAF1, FTH1, FTSJ3, FUNDC2, FXR1, GAK, GALK2, GALNT14, GALNT3, GAPDH, GAREM1, GAS2L3, GBA1, GBE1, GBP4, GCFC2, GCN1, GDAP2, GDE1, GEM, GEMIN5, GEMIN7, GFI1, GFM2, GGH, GID8, GIMAP2, GIMAP8, GIT1, GLCE, GLIPR1, GLOD4, GLUL, GLYR1, GMDS, GNB1L, GNB5, GNE, GNPAT, GOLGA8B, GORASP1, GOSR2, GPALPP1, GPAM, GPD2, GRAP, GRAP2, GRPEL1, GSKIP, GSPT2, GSTO2, GTF2H5, GTF2IRD2, GTF3A, GTPBP10, GUCY1A2, GUCY1B1, GYG1, H1-10, HAAO, HABP4, HACD1, HACD4, HAUS2, HBS1L, HCFC2, HDAC7, HDDC3, HEATR5A, HECTD2, HEG1, HERC1, HERC3, HERC5, HEXA, HEXIM2, HEY2, HHAT, HIP1, HIPK1, HIRIP3, HLA-A, HLA-C, HLCS, HLTF, HMGN4, HMGXB4, HNRNPM, HPCAL1, HPDL, HPF1, HPS3, HPS5, HPSE, HSD17B4, HSF2BP, HSPA13, HSPA14, HSPBAP1, HTATIP2, HUNK, HVCN1, ICA1L, IDE, IDH1, IFI27L1, IFI35, IFIT2, IFIT5, IFT20, IFT57, IGFBP4, IGHMBP2, IGSF11, IGSF3, IL12A, IL15, IL16, IL1RAP, IL21R, IL27RA, ILF3, IMMT, IMPA2, INO80E, INPP4B, INTS14, INTS5, IPPK, IQCH, IQGAP2, ISM1, ISOC1, ITPRIP, ITPRIPL2, ITSN1, IVNS1ABP, IWS1, JADE3, JOSD1, JPT1, JRKL, KATNA1, KCNA5, KCNK5, KCNMA1, KCNS3, KCTD1, KCTD9, KDM1B, KDM2B, KEAP1, KHDC1, KHDC4, KIF16B, KIF1B, KIF24, KLF12, KLHDC1, KLHL2, KLHL21, KLHL22, KLHL27, KRR1, L2HGDH, L3MBTL4, LANCL1, LBH, LCLAT1, LDB1, LDLR, LDLRAD3, LEKR1, LETMD1, LIG4, LIMK1, LIMK2, LIN9, LINS1, LITAF, LIX1L, LMBR1, LPAR1, LPP, LRIG2, LRP12, LRP8, LRRC20, LRRC27, LRRC57, LRRK2, LRWD1, LSM10, LSM6, LUZP1, LYAR, LYPLAL1, LYSET, LZTR1, MACF1, MAD2L1BP, MALT1, MAN1A1, MAP4K1, MAP6D1, MAP7D1, MAPK10, MAPK1IP1L, MAVS, MB21D2, MBLAC1, MBOAT2, MBTPS1, MCCC2, MCM3, MCM6, MCM8, MDC1, MDH1, ME2, ME3, MED14, MED23, MED26, MEGF9, METTL2B, METTL4, METTL5, MFAP3L, MFSD2A, MFSD6, MGAT1, MIB1, MICA, MIF4GD, MIIP, MITF, MKI67, MKS1, MLC1, MLKL, MLXIP, MNAT1, MNS1, MOAP1, MOB3C, MOCS2, MOGS, MOSMO, MOV10, MPHOSPH6, MRE11, MRM3, MROH8, MRPL15, MRPL21, MRPL35, MRPL39, MRPL47, MRPL9, MRPS34, MRPS9, MRTFA, MSANTD2, MSANTD3, MSH3, MSH6, MSI2, MSMO1, MSTO1, MTA2, MTCH1, MTCL2, MTCP1, MTFR1L, MTHFS, MTIF3, MTUS1, MTX2, MVD, MXI1, MYBL1, MYO18A, MYO5A, MYO6, MYRIP, MZT2A, NAA20, NAA35, NAA60, NAAA, NADK, NAE1, NAF1, NAGA, NANP, NANS, NAPEPLD, NARS1, NBPF1, NCEH1, NCOA4, NDC80, NDUFA6, NDUFA9, NDUFAF3, NDUFAF6, NDUFB5, NDUFB6, NDUFS6, NEDD9, NEK11, NEK4, NELFA, NELL1, NEU3, NF1, NFE2, NFKBIA, NIPA1, NIPSNAP2, NIT2, NKAIN3, NKX3-1, NLRC3, NMD3, NME2, NMI, NMRK1, NOD1, NOLC1, NOP16, NOVA1, NPL, NQO1, NR1D2, NR4A2, NRBP1, NRF1, NRP1, NRP2, NSA2, NSF, NSMCE2, NSUN5, NT5C, NTN4, NUCB2, NUDCD1, NUDT11, NUDT15, NUDT21, NUFIP1, NUP133, NUP153, NUP50, NUP54, NUTF2, NXF1, NXPE3, OAS3, ODC1, OGFOD1, OPA1, ORC5, OSBPL9, OSR2, OSTF1, OSTM1, OXR1, PA2G4, PAAF1, PABIR1, PACSIN2, PAFAH1B2, PAG1, PAIP2, PAK1, PALM2AKAP2, PAM, PANK2, PAQR3, PAQR8, PARD6B, PARG, PARP9, PARPBP, PCCA, PCF11, PCGF5, PCGF6, PCNT, PCNX2, PCSK5, PDCD10, PDCD11, PDE3A, PDE4D, PDE4DIP, PDE5A, PDE7B, PDE8A, PDGFC, PDGFD, PDIA4, PDIK1L, PDK1, PDK3, PDLIM1, PDP1, PDSS1, PEAK1, PET117, PEX26, PEX6, PFKFB3, PFKP, PFN1, PGAM1, PGAM5, PGBD1, PGBD4, PGD, PGM3, PHF11, PHF2, PHF8, PHLDA1, PHLDB2, PHYH, PI4KA, PIGC, PIGX, PIGZ, PIM1, PIP5K1B, PITPNB, PJVK, PKIB, PLAC8, PLAGL1, PLAGL2, PLCXD2, PLEKHA2, PLEKHG3, PLEKHM3, PLGRKT, PLIN2, PLK1, PLK2, PLOD2, PLSCR4, PLXNB1, PLXNC1, PMAIP1, PMP22, PNISR, PNPT1, PNRC1, POFUT1, POGK, POLA2, POLR1A, POLR1H, POLR2C, POLR2D, POLR3B, POM121C, POP1, POPDC1, POR, POU2AF1, POU3F2, PPIC, PPIL2, PPM1H, PPP1R3B, PPP1R9B, PPP2R2B, PPP2R3C, PPP2R5D, PPP2R5E, PPP4R1, PPP6C, PPWD1, PRADC1, PRCP, PRDM1, PRDX4, PRELID1, PRELID2, PRELID3A, PREP, PREX1, PRICKLE1, PRKAB1, PRKAB2, PRKAG1, PRKAG2, PRKCQ, PRKD2, PRKRA, PRMT7, PRNP, PRORP, PRPSAP1, PRRG4, PSMA3, PSMB1, PSMB10, PSMB4, PSMB8, PSMB9, PSMC5, PSMD7, PSME1, PSME3, PSME3IP1, PTCD3, PTGS2, PTPA, PTPDC1, PTPN11, PTPN22, PTPN23, PTRHD1, PTTG1IP, PUDP, PUS1, PUS7, PYGO1, QRSL1, RAB11FIP2, RAB12, RAB1A, RAB23, RAB24, RAB27A, RAB34, RAB39A, RAB3GAP2, RAB3IP, RAB5B, RAB5IF, RAB6A, RABEP1, RABGAP1L, RAD9A, RALGPS2, RALY, RAN, RASA1, RASGRP1, RASSF2, RBBP5, RBCK1, RBIS, RBM27, RBM28, RBM4, RBM45, RBX1, RCC1L, RCOR1, RCOR3, REPIN1, RERE, RETREG3, RFC1, RFC2, RFFL, RFK, RFWD3, RGS10, RGS16, RHNO1, RHOT1, RIC8B, RIDA, RIGI, RIMKLB, RIN3, RIOK1, RMC1, RMND1, RNF13, RNF14, RNF144B, RNF167, RNF4, RNF6, RNF8, RNGTT, RNPS1, ROCK2, RORA, RORB, RPA1, RPL10A, RPL15, RPL22L1, RPL27A, RPL28, RPL30, RPL39L, RPN2, RPRD1B, RPS25, RPS6KA5, RPUSD4, RRAGD, RRP1B, RSF1, RSPH3, RSPRY1, RTCA, RTKN2, RTL10, RTN1, RTN4IP1, RTRAF, RUFY2, RUSC2, RUSF1, RWDD2A, RWDD2B, RXYLT1, S100A11, S100PBP, SAAL1, SACK1D, SAFB, SAFB2, SAP30L, SASS6, SBDS, SCAF8, SCARB2, SCD5, SCLY, SCMH1, SCN9A, SCOC, SDAD1, SDC2, SDE2, SDF2, SEC22B, SECISBP2, SEH1L, SELENOH, SEMA4B, SEPHS1, SERAC1, SERGEF, SERINC1, SERPINE2, SERPINI1, SERTAD2, SESN1, SF3A3, SFI1, SFMBT2, SFSWAP, SFT2D2, SGSM3, SH2D4B, SH3BGR, SHMT1, SIRAL1, SIRPA, SLC11A2, SLC15A4, SLC16A10, SLC16A2, SLC1A5, SLC23A2, SLC25A11, SLC25A12, SLC25A13, SLC25A19, SLC25A28, SLC25A29, SLC26A2, SLC30A1, SLC30A5, SLC30A7, SLC35E3, SLC35G1, SLC36A1, SLC3A2, SLC41A1, SLC43A1, SLC43A3, SLC44A1, SLC49A4, SLC4A1AP, SLC7A1, SLC7A6OS, SLC8A3, SLC9B1, SLCO4C1, SLCO5A1, SLFN13, SLX9, SMAD3, SMAD5, SMAD7, SMAGP, SMARCA4, SMARCAD1, SMC3, SMG6, SMG7, SMIM8, SMPD2, SMPD4, SMURF2, SMYD2, SMYD4, SNAP29, SNAPC3, SNCA, SNRNP200, SNRNP40, SNRNP48, SNRPD1, SNTB2, SNURF, SNX29, SNX3, SNX4, SOAT1, SOBP, SOS2, SOX5, SOX7, SP110, SP140L, SP3, SPAG4, SPCS2, SPEF2, SPG7, SPI1, SPNS3, SPOCK3, SPOPL, SPPL2A, SPRY1, SPTAN1, SPTSSB, SRM, SRP68, SRP9, SRR, SRRM1, SRSF10, SRSF4, SRSF9, SSBP1, SSH3, SSX2IP, ST20-MTHFS, ST3GAL3, ST3GAL6, ST7, STAC, STARD7, STAT3, STEAP2, STIM1, STK4, STK40, STMP1, STOX2, STRADB, STRBP, STRN3, STT3A, STX11, STX18, STX5, STXBP4, SUCLG1, SUCLG2, SUMF2, SUMO1, SUPT6H, SUPT7L, SUV39H2, SVIL, SYDE2, SYNJ2, SYNJ2BP-COX16, SYTL2, TACO1, TAF13, TAF1A, TAF2, TALDO1, TANC1, TAOK1, TAP1, TAP2, TAPBPL, TARBP1, TARDBP, TBC1D32, TBP, TCEANC2, TCF3, TCP11L1, TCTN1, TDG, TDRKH, TEAD4, TEN1, TENT4A, TENT4B, TEX9, TGFBR1, TGFBRAP1, TGIF2, TGOLN2, THADA, THAP12, THAP7, THSD7A, TIAL1, TIAM1, TICAM2, TIGAR, TIGD1, TIMM23, TIRAP, TJP2, TK2, TKFC, TLE1, TLL2, TLNRD1, TLR1, TLR10, TLR6, TM2D1, TMED2, TMED7-TICAM2, TMED8, TMEM11, TMEM126A, TMEM135, TMEM14A, TMEM167A, TMEM167B, TMEM168, TMEM175, TMEM179B, TMEM231, TMEM238, TMEM243, TMEM254, TMEM268, TMEM43, TMEM45A, TMEM50A, TMEM59, TMEM74, TMEM97, TMTC2, TMTC3, TMX3, TNFAIP1, TNIP1, TNRC6A, TOMM20L, TOMM34, TOPBP1, TOPORS, TOR3A, TPD52L2, TPMT, TRAF1, TRAK2, TRAP1, TRAPPC10, TRAPPC12, TRAPPC3, TRAPPC4, TRIB1, TRIM14, TRIM2, TRIM26, TRIM44, TRIM52, TRIM56, TRIP11, TRIP12, TRMT11, TRMT13, TRMT6, TSFM, TSG101, TSKU, TSLIG3B, TSPYL4, TTC21A, TTC32, TTI1, TUBA1C, TUBG1, TUBGCP3, TUBGCP4, TULP3, TXNDC11, TXNDC5, TXNL4A, TXNRD1, TYW1, TZMP1, U2AF1, U2SURP, UBA7, UBC, UBE2D1, UBE2E1, UBE2L6, UBE2R2, UBE2W, UBLCP1, UBOX5, UBTD2, UCP2, UEVLD, UGP2, UGT3A2, UGT8, UNC45A, UQCC1, UQCRC1, UROS, USF1, USP14, USP18, USP22, USP32, USP36, USP46, UTP15, UTP23, UTP4, UXS1, VAMP4, VCPKMT, VEGFC, VGLL3, VPS33B, VPS36, VPS4A, VPS53, VTI1A, VTI1B, WASHC5, WBP1L, WDFY1, WDPCP, WDR11, WDR3, WDR54, WDR55, WDR5B, WDR7, WDR70, WDR91, WDSUB1, WIPF1, WLS, WRAP53, WSB2, WT1, XAF1, XRCC4, XRN2, XRRA1, XTBD1, YARS1, YBX1, YEATS4, YES1, YLPM1, YTHDC2, YTHDF2, ZBED3, ZBED4, ZBTB18, ZBTB5, ZC3H13, ZC3H14, ZC3H7A, ZC3H7B, ZCCHC17, ZDHHC14, ZDHHC3, ZDHHC6, ZFAND6, ZFAT, ZFHX3, ZFP3, ZFP64, ZGPAT, ZHX1, ZKSCAN3, ZNF148, ZNF174, ZNF23, ZNF248, ZNF250, ZNF260, ZNF266, ZNF286A, ZNF302, ZNF346, ZNF391, ZNF420, ZNF48, ZNF487, ZNF490, ZNF501, ZNF510, ZNF544, ZNF583, ZNF594, ZNF607, ZNF614, ZNF619, ZNF620, ZNF621, ZNF674, ZNF682, ZNF688, ZNF710, ZNF721, ZNF770, ZNF786, ZNF79, ZNF791, ZNF792, ZNF836, ZNF85, ZNF878, ZSCAN12, ZSCAN25, ZSCAN30, ZSCAN32, ZYG11B, ZZEF1
Column: mmc2.xls-SEM_wt_MLL-Gene_name_1614_unique
Caption: (Figure 1C), we identified 4,427 peaks and a gene set of 2,597 unique genes (**Table S1**)  Table S1. MLL-FP Gene Target Lists, Related to Figures 1 and 4

Paper: PMC5263239 (part 2 of 5)
